Source: Rummagene, which extracts columns of genes from supplementary tables. Genes are given as human symbols even where the study used another organism, and not in the table's order.

Genes (277): AAGAB ABCA9 ACAP2 ACTR2 ADCY1 ADCY5 AGXT AIF1L AJUBA ALCAM ALG1 ALOX5AP AMOTL2 AMPH ANGPTL2 ANGPTL7 ANXA1 ANXA3 ANXA4 ARF6 ARFGEF3 ARHGAP18 ARHGAP28 ARHGEF12 ARHGEF16 ARHGEF17 ARHGEF18 ARL4D ARVCF ASTN2 ATP6V0A1 BCAM BCAN BMPR1A C1QTNF1 C1QTNF12 C1QTNF7 CANX CARD10 CASP7 CAVIN1 CCN1 CD151 CD59 CD74 CDC42BPG CDC42SE2 CDH2 CGNL1 CLEC10A CLIC3 CLIC5 CMBL COL1A2 COL4A1 COL4A2 COL4A6 COLEC12 CORO2B COTL1 CPQ CPT2 CRIM1 CTDSPL CTNNAL1 CTNNB1 CTSH CXCL12 CXXC5 DAG1 DCDC2 DDOST DISP1 DLG1 DLG5 DNAH5 DNAJC16 DNM1 DOCK5 DPP4 DST DYNC1I1 EGF ENPEP EPB41L5 EPN3 ERLIN2 EZR FAH FARP1 FERMT2 FGFR2 FLRT2 FNBP1L FOXC2 FOXD1 FUCA2 FZD2 GABRA4 GADD45A GALC GALNT10 GAS1 GCC1 GCOM1 GIPC1 GIPC2 GLA GLO1 GMDS GOLIM4 GPD1 GPR161 GRHPR GSN HLA-DQA1 HOGA1 HOXC6 HS3ST3A1 IL33R IL36G IL6R ILDR2 ITGB1 ITGB5 ITGB8 ITM2B KAT2B KIRREL1 KMO LIMS1 LMO4 LPIN2 LSR MACF1 MAFB MAN1A2 MED28 MERTK MGAT5 MOCS1 MPDZ MTCL1 MYADM MYO6 MYOF NAB1 NEBL NECTIN2 NEK1 NEU1 NHERF2 NME1-NME2 NOTCH2 NPNT NPR1 NPR3 NPTX1 NR4A1 NT5C3A PAK1 PAPPA PARD3B PARP4 PARVA PAX2 PCSK6 PDE3B PDE4B PDIA6 PDLIM2 PDLIM5 PEPD PGPEP1 PHACTR4 PKNOX2 PLA2R1 PLCG2 PLCL1 PLEKHA5 PLEKHG1 PLS3 PLXNB1 PLXNB2 PMM2 PNPO PODXL PPP2R5B PPP3R1 PRKAA2 PRM1 PTH1R PTPN14 PTPN3 PTPRJ RAB3B RAB7A RASL11A RASSF10 RAVER2 RCN1 RCN2 RDH16 RDH5 REST RHBDL3 RMND1 RNF125 RNF181 RNF5 RPN1 RPS7 RRAS SCEL SCHIP1 SDC4 SEC63 SEMA3E SEMA3G SEPTIN11 SERPINB6 SGCB SH2D4A SH3BGRL2 SHISA3 SLC26A7 SLC2A12 SLC35B4 SLC41A2 SLC44A2 SLC5A3 SLC66A3 SMO SNCAIP SORBS2 SORD SRGAP1 ST3GAL6 ST6GALNAC3 ST6GALNAC6 STAT3 STEAP2 STEAP3 STON1 STX5 SULF2 SYNM TDRD5 THSD7A TJP1 TKFC TKT TM4SF1 TMED1 TMOD3 TMSB4X TNFRSF21 TOP1MT TRIM21 TRPC5 TSPAN2 TTF2 TUBB2A TUBB2B TWIST1 UBR4 UNC5C UPRT USP13 VAMP2 VANGL2 VIM VPS26B VTCN1 WNK4 XBP1 XYLT1
Column: mmc8.xlsx-NS_FINAL_CANDIDATES-Gene_symbol
Caption: 6A and 6B. Subsequently, we defined 280 genes based on each of these criteria (**Table S7**)  Table S7. Genetic Candidate Genes, Related to Figure 6280 candidate protein-gene pairs for genetic analysis and information on the FARP1 patient. The first tab of the table depicts gene symbols of the selected candidates. The second tab of the table gives detailed information on the FARP1 index patient

Paper: PMC5986710
